Paper: PMC6042708 (part 1 of 2)
Gene lists read by software from the paper's tables and supplementary files (Rummagene). Names were converted to human gene symbols, whatever the organism studied; row order is not kept.

Column: pone.0199349.s003.xlsx-sites_quantified_in_3_reps-Gene_names
Caption: replicates. The sites subjected to GRT, their quantification, and basic annotation are given in **S1 Table**  Overview of phosphorylation sites identified in all three replicates.(XLSX)  Click here for additional data file
Genes (2108): AAAS AAK1 ABCB4 ABCC1 ABCC4 ABCF1 ABI2 ABI3 ABL1 ABL2 ABRAXAS1 ACACA ACAP1 ACAP2 ACD ACIN1 ACLY ACSS2 ACTL6A ACTMAP ACTR8 ADA ADAM22 ADAR ADD1 ADD3 ADGRG1 ADNP ADRM1 ADSL AEBP2 AFAP1 AFDN AFF3 AFF4 AGAP2 AGAP3 AGFG1 AGTPBP1 AHCTF1 AHDC1 AIFM1 AJUBA AKAP1 AKAP10 AKAP11 AKAP13 AKAP17A AKAP5 AKNA AKT1S1 AKT2 AKTIP ALAD ALDOA ALG1 ALG3 ALKBH5 ALMS1 AMBRA1 AMFR AMMECR1L AMOTL1 ANAPC1 ANAPC5 ANKHD1 ANKIB1 ANKLE2 ANKRD11 ANKRD17 ANKRD26 ANKRD27 ANKS1A ANKS6 ANKZF1 ANLN ANP32A ANP32E ANTXR1 AP1AR AP1M1 AP3B1 APBB1IP APC APEH APPL1 ARFGAP2 ARFGEF1 ARFGEF2 ARG2 ARGLU1 ARHGAP1 ARHGAP11A ARHGAP15 ARHGAP19 ARHGAP21 ARHGAP23 ARHGAP25 ARHGAP27 ARHGAP29 ARHGAP30 ARHGAP32 ARHGAP35 ARHGAP45 ARHGAP5 ARHGDIB ARHGEF11 ARHGEF17 ARHGEF18 ARHGEF2 ARHGEF6 ARHGEF7 ARID1A ARID1B ARID2 ARID4A ARID4B ARID5A ARID5B ARK2N ARL6IP4 ARL6IP6 ARMC10 ARMCX3 ARPC5L ASAP1 ASH2L ASMTL ASPSCR1 ASXL2 ATAD2 ATAD2B ATAD5 ATAT1 ATF2 ATF7 ATF7IP ATG9A ATM ATN1 ATP13A1 ATP13A3 ATP13A4 ATP2A2 ATP2A3 ATRIP ATRX ATXN1L ATXN2 ATXN2L ATXN7L2 AURKB AUTS2 BABAM1 BABAM2 BACC1 BACE2 BACH1 BACH2 BAD BAG6 BAHD1 BAIAP2 BARD1 BAZ1A BAZ1B BAZ2A BBX BCAS3 BCKDHA BCKDK BCL11A BCL11B BCL2L12 BCL7A BCL9 BCLAF1 BCLAF3 BCOR BDP1 BEND5 BET1L BICD1 BICD2 BICRA BID BIN2 BLM BLOC1S4 BLTP1 BNIP2 BNIP3L BOD1L1 BORCS6 BPTF BRAF BRAP BRAT1 BRCA1 BRD1 BRD2 BRD3 BRD4 BRF1 BRI3BP BRIP1 BRME1 BRMS1L BRPF3 BTF3 BUB1 BUB1B BUD13 BYSL C11orf68 C11orf96 C12orf43 C16orf54 C19orf47 C1orf174 C1orf226 C1orf35 C1orf52 C2CD2L C2CD5 C9orf40 C9orf78 CABIN1 CACTIN CAD CAMKK1 CAMKK2 CAMLG CAMSAP1 CAMSAP3 CAND2 CANX CAPZA2 CARD11 CARHSP1 CARMIL2 CARS1 CASC3 CASKIN2 CASP2 CASP8AP2 CBFA2T2 CBLB CBLL1 CBX5 CBX8 CCDC117 CCDC120 CCDC124 CCDC14 CCDC167 CCDC18 CCDC34 CCDC6 CCDC61 CCDC82 CCDC85C CCDC86 CCDC88A CCDC88B CCDC88C CCDC9 CCM2 CCNE2 CCNK CCNL1 CCNL2 CCNT2 CCNY CCP110 CCT3 CCT5 CCT6A CD2AP CD2BP2 CD44 CD5 CDAN1 CDC20 CDC23 CDC25B CDC25C CDC42BPA CDC6 CDCA2 CDCA3 CDCA5 CDCA7L CDCA8 CDK1 CDK10 CDK12 CDK13 CDK17 CDK18 CDK5 CDK5RAP2 CDK6 CDK7 CDKL5 CDKN1B CDR2L CDYL CENPA CENPB CENPC CENPF CENPI CENPT CENPU CEP120 CEP128 CEP131 CEP135 CEP152 CEP170 CEP250 CEP350 CEP43 CEP95 CERT1 CETN2 CFAP410 CFAP97 CFL1 CGGBP1 CGN CHAF1A CHAF1B CHAMP1 CHD1 CHD1L CHD2 CHD3 CHD4 CHD7 CHD8 CHD9 CHEK1 CHEK2 CHLSN CHMP2B CHTF18 CIAPIN1 CIC CIRSR CISD2 CIT CIZ1 CKAP2 CLASP1 CLASP2 CLASRP CLEC16A CLINT1 CLIP1 CLIP2 CLK2 CLK3 CLN3 CLSPN CLTA CLTC CLUH CNNM3 CNNM4 CNOT12 CNOT2 CNTLN COIL COL19A1 COMT COPA COPRS COPS3 CORO7 CPAP CPNE1 CPSF1 CPSF7 CRACD CRAMP1 CREB1 CROCC CRTC2 CSNK1D CSNK1E CSNK2A2 CSPP1 CSTF3 CTDSPL2 CTPS1 CTR9 CTTNBP2NL CTU2 CUL4A CUL4B CUL9 CUX1 CWC22 CWC25 CXCR4 CXorf38 CYBRD1 DAB2 DAB2IP DAP DAXX DBI DBN1 DBNL DBR1 DCAF1 DCAF10 DCAF15 DCAF5 DCHS1 DCK DCP1A DCP1B DCTPP1 DCUN1D4 DCUN1D5 DDA1 DDB2 DDHD1 DDX20 DDX21 DDX24 DDX39A DDX39B DDX3X DDX41 DDX46 DDX5 DDX52 DDX54 DEAF1 DEF6 DENND1A DENND4A DENND4C DENND5A DENR DFFA DGCR8 DHCR7 DHX16 DHX38 DHX57 DHX8 DHX9 DICER1 DIDO1 DKC1 DLG1 DLG5 DLGAP4 DLGAP5 DMAP1 DMXL1 DMXL2 DNAJB6 DNAJC19 DNAJC2 DNAJC21 DNM1L DNMT1 DNMT3A DNTTIP2 DOCK10 DOCK2 DOCK7 DOCK8 DONSON DOT1L DPF2 DPM1 DPP9 DPYSL2 DROSHA DSN1 DSTN DTL DTX3L DUS2 DUSP28 DUSP9 DYNC1H1 DYNC1LI1 E2F2 E2F3 E2F4 E2F7 E2F8 EAF1 EAF2 ECT2 EDC3 EEA1 EED EEF1D EEF2 EEPD1 EFHD2 EFR3A EGLN1 EHBP1 EHMT2 EI24 EIF2A EIF2AK4 EIF2B4 EIF2S1 EIF2S2 EIF3A EIF3B EIF3H EIF3J EIF4A3 EIF4B EIF4EBP1 EIF4ENIF1 EIF4G1 EIF4G2 EIF4G3 EIF5 EIF5B ELAC2 ELF1 ELF2 ELF4 ELK1 ELK3 ELMO1 ELOA EMG1 EML3 EML4 EMSY ENO1 ENSA EP400 EPB41 EPB41L1 EPB41L2 EPC1 EPC2 EPN1 EPOP EPS15 EPS15L1 ERBIN ERCC5 ERCC6 ERCC6L ERF ERH ERP29 ESCO2 ESF1 ESS2 ESYT1 ESYT2 ETV3 ETV6 EVI2B EVL EXO1 EXOC1 EXOSC10 EXOSC2 EZH2 FAF1 FAM110A FAM111B FAM117A FAM117B FAM133B FAM13A FAM13B FAM156A FAM169A FAM171A2 FAM193A FAM53B FAM53C FAM76B FAN1 FANCB FANCD2 FANCI FASN FBRSL1 FBXL20 FBXO28 FBXO41 FBXO42 FBXO46 FBXO5 FCHO1 FGD6 FHOD1 FILIP1L FIP1L1 FKBP15 FKBP1A FKBP5 FLCN FLI1 FLII FLNA FLNB FLOT1 FLYWCH2 FMNL1 FMNL2 FNBP1 FNBP1L FNBP4 FNDC3B FNIP1 FNIP2 FOXJ3 FOXK1 FOXK2 FOXO3 FOXP4 FRMD4A FRMD6 FRYL FTO FUBP1 FUBP3 FUNDC2 FYB1 FYN FYRD1 FYTTD1 G3BP1 G3BP2 GAB2 GABPA GALNT14 GAPDH GAPVD1 GART GAS2L1 GATAD2A GATAD2B GBF1 GDI2 GEMIN8 GFI1 GFPT1 GGA2 GGA3 GIGYF1 GIGYF2 GLI4 GLYR1 GMIP GMPS GNG2 GNG5 GNL1 GNL3L GOLGA4 GOT2 GPATCH4 GPATCH8 GPER1 GPKOW GPRIN1 GPS1 GPSM2 GPSM3 GRAP2 GRB10 GRIP1 GRK2 GRSF1 GSE1 GTF2E2 GTF2F1 GTF2I GTF3C2 GTF3C3 GTF3C4 GTPBP1 GTPBP4 GTPBP8 GTSE1 GYS1 H1-10 H1-2 H1-3 H1-4 H1-5 H2BC5 H3-4 H4C1 HACL1 HARS2 HASPIN HAUS6 HCFC1 HCLS1 HDAC1 HDAC4 HDAC7 HDGF HDGFL2 HEATR5B HECTD4 HELLS HELZ HERC1 HEXIM2 HIPK1 HIRA HIRIP3 HIVEP1 HIVEP2 HJURP HMBOX1 HMG20A HMGA1 HMGCR HMGN1 HMGXB4 HNRNPA1 HNRNPA2B1 HNRNPA3 HNRNPC HNRNPD HNRNPF HNRNPK HNRNPL HNRNPM HNRNPU HNRNPUL2 HOOK3 HP1BP3 HPS5 HSD17B4 HSF1 HSP90AA1 HSP90AB1 HSPA4 HSPBP1 HSPE1 HSPH1 HTATSF1 HTT HUWE1 HYCC1 HYCC2 HYPK ICE1 IFI16 IFNAR1 IFT54 IFT74 IGF2BP3 IGSF9B IKBKB IKZF1 IKZF2 ILDR2 ILF2 ILF3 ILRUN IMMT IMPDH2 INCENP ING5 INO80 INO80B INPP5D INPP5E INTS1 INTS12 INTS7 IPCEF1 IQGAP1 IQGAP2 IRAG2 IRF2BP1 IRF2BP2 IRF2BPL IRS1 IRX5 ISCA2 ISCU ISL2 ITFG2 ITPKB ITPR1 ITPR3 ITPRID2 ITSN2 IWS1 JADE1 JADE3 JAKMIP1 JCAD JMJD1C JPH1 JPT1 KANSL1 KANSL3 KAT6A KAT7 KATNB1 KBTBD11 KCNAB2 KCTD12 KCTD3 KCTD5 KDM1B KDM2A KDM2B KDM3A KDM3B KDM4A KDM4B KDM5A KDM5B KHDRBS1 KHNYN KHSRP KIAA0232 KIAA0930 KIDINS220 KIF11 KIF13B KIF18B KIF1B KIF21B KIF22 KIF23 KIF24 KIF2C KIF4A KIF7 KIFC1 KIZ KLC1 KLC2 KLC4 KLF10 KLF12 KLF13 KLF3 KLRG2 KMT2A KMT2B KMT2D KNL1 KNOP1 KPNA1 KPNA2 KPNA3 KPNA5 KPNA6 KPNB1 KRABD3 KRI1 KRR1 KSR1 KTN1 L3MBTL3 LAMTOR1 LARP1 LARP1B LARP4 LARP4B LARP7 LASP1 LAT LATS1 LCK LCOR LCP1 LCP2 LDB1 LDHB LEMD2 LEMD3 LENG8 LEO1 LIG1 LIG3 LIMA1 LIMD2 LIN54 LIN9 LIPE LMNB1 LMNB2 LMO7 LMTK2 LRBA LRCH3 LRCH4 LRRC47 LRRFIP1 LRRFIP2 LRWD1 LSM11 LSM14A LSP1 LTV1 LUC7L LUC7L2 LUZP1 LYSMD1 LYSMD2 LZTS1 MACF1 MACROH2A1 MAD2L1 MAD2L1BP MADD MAF1 MAFG MAGED2 MAP1A MAP1S MAP2K2 MAP2K6 MAP3K1 MAP3K2 MAP3K20 MAP3K21 MAP3K3 MAP3K7 MAP4 MAP4K1 MAP4K2 MAP4K4 MAP7D1 MAP7D3 MAP9 MAPK14 MAPK1IP1L MAPK6 MAPKBP1 MAPT MARCKS MARCKSL1 MARF1 MARK2 MARK3 MAST2 MAST4 MASTL MATR3 MAVS MBD1 MBD3 MBD4 MBIP MBNL1 MCM10 MCM2 MCM3AP MCM4 MCM6 MCM9 MCMBP MCPH1 MCRIP1 MCRS1 MDC1 MDH1 MDM2 MDM4 MECP2 MED1 MED14 MED15 MED18 MED19 MED24 MED26 MEF2A MEF2D MELK MEPCE METTL1 METTL14 METTL16 METTL22 METTL3 MEX3C MFAP1 MFF MFHAS1 MGA MGAT5 MICAL3 MICALL1 MICALL2 MID1 MIDEAS MIEF1 MIER1 MIS18BP1 MKI67 MKNK1 MLF2 MLLT1 MLLT3 MLLT6 MOB1A MOCS3 MORC2 MPHOSPH8 MPHOSPH9 MPP1 MPRIP MRE11 MRGBP MRTFA MSANTD2 MSH6 MSL1 MSL2 MSL3 MSN MTA1 MTA2 MTA3 MTCL2 MTFR1L MTMR10 MTMR12 MTMR3 MTMR4 MTMR6 MTOR MTPN MTRR MVD MYB MYBBP1A MYBL2 MYC MYCBP2 MYG1 MYH10 MYH9 MYL6 MYO18A MYO5C MYO9A MYO9B MYPOP MYSM1 MZT2A N4BP1 N4BP2 NAA10 NAB1 NAB2 NADK NAGK NAP1L4 NAT10 NBN NCAPG NCAPH NCAPH2 NCBP3 NCDN NCK1 NCK2 NCKAP5L NCKIPSD NCOA1 NCOA2 NCOA3 NCOA5 NCOA7 NCOR1 NCOR2 NDC1 NDE1 NDRG1 NDRG2 NDRG3 NEDD1 NEDD4L NEIL3 NEK1 NEK4 NEK9 NELFE NEO1 NEURL4 NEXN NF1 NF2 NFATC1 NFATC2 NFIL3 NFRKB NFX1 NFXL1 NFYA NGDN NHERF1 NHSL1 NIFK NIN NINJ2 NIPBL NKAP NKD2 NKTR NMD3 NME1 NMT1 NOC2L NOL8 NOLC1 NOM1 NOP14 NOP2 NOP53 NOP56 NOP58 NOPCHAP1 NOTCH2 NPAT NPM1 NR2C2 NRBP1 NRDC NSD2 NSD3 NSFL1C NSMCE3 NSRP1 NSUN2 NSUN4 NSUN5 NUCKS1 NUCLEOLIN NUDC NUDCD2 NUDT9 NUF2 NUFIP2 NUMA1 NUMB NUP107 NUP133 NUP153 NUP155 NUP188 NUP210 NUP214 NUP35 NUP50 NUP88 NUP93 NUP98 NXF3 OARD1 OBI1 OCIAD1 OFD1 OGFR OIP5 ORC1 ORC2 ORC6 OSBPL11 OSBPL5 OSBPL7 OSBPL9 OSTM1 OTUD4 OTUD5 OXSR1 P2RY8 PA2G4 PABIR1 PABIR2 PABPN1 PACRGL PACS1 PACS2 PAG1 PAGR1 PAICS PAK1 PAK2 PAK4 PALB2 PALD1 PALLD PALM2AKAP2 PAN2 PANK2 PAPOLG PARD3 PARD6B PARG PARN PARP10 PARP14 PARP2 PARP8 PASK PATL1 PAXX PBDC1 PBRM1 PBX2 PCBP2 PCDH9 PCF11 PCGF1 PCIF1 PCM1 PCNP PCNT PCNX3 PCYT1A PCYT1B PDAP1 PDCD4 PDCD5 PDCL3 PDE3B PDHA1 PDLIM2 PDLIM5 PDS5A PDS5B PDXDC1 PDZD8 PEA15 PEAK1 PEBP1 PELP1 PEPD PER1 PER2 PEX14 PEX19 PEX5L PFKFB2 PFKP PGAM1 PGAM5 PGM2L1 PGRMC1 PGRMC2 PHACTR4 PHC1 PHC3 PHF10 PHF11 PHF12 PHF14 PHF2 PHF20 PHF23 PHF3 PHF8 PHGDH PHIP PHRF1 PI4K2A PI4KA PI4KB PIAS1 PIAS2 PIEZO1 PIK3C2A PIKFYVE PITPNM2 PKM PKMYT1 PKN1 PKN2 PKP4 PLAGL2 PLCB2 PLCG1 PLCL1 PLCL2 PLEKHA2 PLEKHA7 PLEKHG2 PLEKHM1 PLEKHO1 PLIN3 PLPBP PML PNISR PNN PNPLA2 POC5 POGZ POLA1 POLA2 POLD3 POLDIP3 POLR1F POLR1G POLR2A POLR2B POLR2C POLR2M POLR3E POLR3G POM121 POMT2 POMZP3 POP1 POU2F1 POU3F2 PPAN PPFIA1 PPFIA3 PPFIBP1 PPHLN1 PPIG PPIL1 PPIP5K2 PPM1H PPP1R10 PPP1R12A PPP1R12C PPP1R18 PPP1R35 PPP1R7 PPP2R5D PPP2R5E PPP3CB PPP4R2 PPP4R3A PPP6R3 PRC1 PRCC PRDM2 PRDX6 PRKAA2 PRKAR1A PRKCA PRKCB PRKCD PRKCQ PRKD2 PRKD3 PRKRA PRMT3 PROB1 PRP4K PRPF38B PRPF40A PRPF6 PRR11 PRR12 PRR14L PRR5 PRRC2A PRRC2B PRRC2C PRRT3 PSD4 PSIP1 PSMA5 PSMA6 PSMC1 PSMD2 PSMD4 PSME2 PSME3IP1 PSMG1 PSTPIP1 PTBP1 PTDSS2 PTMA PTOV1 PTPDC1 PTPN1 PTPN13 PTPN14 PTPN2 PTPN22 PTPN7 PTPRU PTS PUM1 PUM2 PWP1 PWWP2A PYCR2 PYCR3 PYGM PYGO2 QKI R3HDM1 RAB11FIP1 RAB11FIP2 RAB12 RAB6A RAB8B RABEP1 RABGAP1 RABGAP1L RABGGTB RACK1 RAD17 RAD18 RAD51AP1 RAD52 RAD54L2 RAF1 RAI1 RALBP1 RALGAPA1 RALGPS2 RALY RAMAC RANBP2 RANBP3 RAP1GAP RAPGEF1 RAPGEF2 RAPGEF6 RASAL3 RAVER1 RB1 RB1CC1 RBBP5 RBBP6 RBBP7 RBBP8 RBIS RBL1 RBL2 RBM10 RBM12B RBM14 RBM15 RBM15B RBM22 RBM23 RBM25 RBM27 RBM33 RBM34 RBM39 RBM42 RBM45 RBM4B RBM5 RBM6 RBM7 RBM8A RBMX RBMX2 RBMXL1 RBPJ RBX1 RCC1 RCOR2 RCSD1 RECQL5 REEP4 REPIN1 REPS1 RERE RESF1 RETREG2 RETREG3 REV1 REV3L REXO4 RFC1 RFX5 RFX7 RGS14 RHBDD1 RIC8A RICTOR RIF1 RIOK1 RIPOR1 RIPOR2 RLF RMI2 RNASEH2A RNASEH2C RNF113A RNF123 RNF169 RNF20 RNF213 RNF25 RNF31 RNPC3 RPA1 RPA2 RPAIN RPAP3 RPGR RPL12 RPL14 RPL23A RPL24 RPL30 RPL4 RPRD1B RPRD2 RPS2 RPS20 RPS27 RPS28 RPS3 RPS3A RPS6 RPS6KA3 RPS6KA4 RPS6KB1 RPTOR RPUSD2 RRAGB RRAS2 RRBP1 RREB1 RRP15 RRP1B RRP36 RSBN1 RSF1 RSL1D1 RSRC2 RTEL1 RTF1 RTKN RTKN2 RUBCN RUNX1 RUSC2 RXFP1 RYBP SAAL1 SAFB SAFB2 SAMD1 SAMSN1 SAMTOR SAP130 SARNP SART3 SASH3 SATB1 SAXO6 SBNO1 SCAF1 SCAF11 SCAF4 SCAF8 SCAMP3 SCAP SCFD1 SCLT1 SCML2 SCRIB SCYL2 SDE2 SEC16A SEC31A SEC61B SELPLG SEMA4B SEMA4D SENP2 SENP3 SENP7 SEPTIN7 SEPTIN9 SERF2 SETD2 SETD5 SETDB1 SETX SF3B1 SF3B3 SFPQ SFSWAP SFT2D2 SGO1 SGO2 SGPP1 SGTA SH2D3A SH2D3C SH3GL1 SH3KBP1 SH3PXD2A SHFL SHKBP1 SIK3 SIN3A SIPA1L1 SIPA1L2 SIPA1L3 SIRT1 SIRT6 SIT1 SIX6 SKA3 SKI SKIC2 SKP1 SKP2 SLA SLAIN1 SLAIN2 SLBP SLC13A5 SLC14A2 SLC16A1 SLC19A1 SLC20A1 SLC26A6 SLC29A1 SLC35B2 SLC38A1 SLC43A3 SLC4A1AP SLC4A4 SLC4A7 SLCO4A1 SLF2 SLIRP SLK SLMAP SLTM SLU7 SLX4 SLX4IP SMAD2 SMARCA2 SMARCA4 SMARCA5 SMARCAD1 SMARCC1 SMARCC2 SMARCD2 SMC1A SMC4 SMC6 SMCR8 SMG1 SMG6 SMG7 SMG9 SMN1 SMNDC1 SMTN SNAP23 SNAP29 SNAPIN SND1 SNIP1 SNRK SNRNP70 SNRPA1 SNRPD2 SNTB2 SNUPN SNW1 SNX17 SNX2 SON SORBS3 SOS1 SOX5 SP1 SP100 SP110 SP140L SPAG9 SPAST SPATA31G1 SPEN SPICE1 SPIDR SPIN1 SPINDOC SPN SPRTN SPTAN1 SPTBN1 SPTBN2 SQSTM1 SRBD1 SRCAP SRF SRFBP1 SRGAP2 SRGAP3 SRI SRPK2 SRRM1 SRRM2 SRRT SRSF1 SRSF10 SRSF11 SRSF2 SRSF3 SRSF4 SRSF6 SRSF7 SRSF8 SRSF9 SSB SSH1 SSH2 STARD3NL STAU2 STIM1 STIM2 STK10 STK11 STK39 STK4 STMN1 STOML2 STRIP1 STRN STRN3 STUB1 STX10 STX12 STXBP5 SUB1 SUDS3 SUFU SUGP1 SUGP2 SUGT1 SUMO1 SUN2 SUPT5H SUPT6H SUPV3L1 SURF6 SUV39H1 SUZ12 SV2A SVIL SYMPK SYNE2 SYNGR2 SYNRG SYTL1 SYVN1 SZRD1 TACC3 TAF12 TAF3 TAF4B TAF7 TAF9 TAGAP TALDO1 TANC1 TANC2 TANK TAOK1 TAOK3 TARS1 TASOR TATDN2 TBC1D1 TBC1D10A TBC1D10B TBC1D14 TBC1D15 TBC1D2B TBC1D4 TBC1D5 TCEA1 TCEAL4 TCERG1 TCF12 TCF19 TCF20 TCF3 TCOF1 TCP11L1 TEDC2 TERF1 TERF2IP TESK1 TESPA1 TET2 TFAP4 TFDP1 TFDP2 TFIP11 THEMIS THOC2 THOC5 THOC6 THOC7 THRAP3 THUMPD1 THYN1 TIAM1 TICRR TIMELESS TJAP1 TJP2 TK1 TLE3 TLE4 TLK2 TLN2 TMC8 TMEM102 TMEM160 TMEM201 TMEM245 TMEM94 TMF1 TMIGD2 TMPO TMSB4X TMX1 TMX2 TNFAIP3 TNIK TNIP1 TNK2 TNRC18 TNRC6C TOE1 TOM1 TOMM34 TOMM70 TOP1 TOP2A TOP2B TOPBP1 TOPORS TOR1AIP1 TP53 TP53BP1 TP53BP2 TP53I11 TP53RK TPD52 TPD52L2 TPGS1 TPI1 TPM3 TPR TPX2 TRA2A TRA2B TRAF3IP3 TRAFD1 TRAM1 TRAPPC12 TREX1 TRIM21 TRIM22 TRIM24 TRIM28 TRIM32 TRIM33 TRIM35 TRIP10 TRIP11 TRIP12 TROAP TRPM7 TRPT1 TRUB1 TSC1 TSC2 TSC22D4 TSLIG2 TSNAX TSPOAP1 TSSC4 TTC3 TTC33 TTC4 TTC7A TTF2 TUBGCP3 TUT4 TWF2 U2AF2 U2SURP UBA1 UBAC1 UBAP1 UBAP2L UBASH3A UBE2C UBE2J1 UBE2O UBN1 UBN2 UBQLN4 UBR4 UBR5 UBTF UCHL3 UCK1 UCKL1 UFD1 UHRF1 UHRF2 UIMC1 ULK1 UNC45A UNG UNK UPF3B USB1 USF2 USP1 USP10 USP15 USP16 USP19 USP20 USP24 USP28 USP36 USP39 USP45 USP49 USP5 USP6NL USP8 USPL1 UTP14A UTP20 UVSSA VAC14 VAPA VAPB VASH2 VCP VCPIP1 VDAC1 VDAC2 VGLL4 VIM VIRMA VPS13A VPS13D VPS72 VRK3 VTI1B WAC WAPL WAS WASHC5 WBP11 WDCP WDR20 WDR26 WDR33 WDR43 WDR44 WDR47 WDR62 WDR7 WDR77 WDR82 WDTC1 WEE1 WIPF1 WIPI2 WIZ WNK1 WRN WRNIP1 WTAP WWC3 XIAP XRCC1 XRCC6 XRN2 YAF2 YBX1 YEATS2 YIF1B YLPM1 YRDC YTHDC1 YTHDC2 YTHDF2 YWHAG YY1 YY1AP1 ZAP70 ZBTB18 ZBTB21 ZBTB44 ZBTB7A ZC2HC1A ZC3H11A ZC3H13 ZC3H14 ZC3H15 ZC3H18 ZC3H3 ZC3H4 ZC3HAV1 ZC3HC1 ZCCHC7 ZCCHC8 ZDHHC14 ZDHHC5 ZDHHC8 ZFAND5 ZFC3H1 ZFP36L2 ZFP91 ZFR ZFYVE26 ZHX3 ZKSCAN1 ZKSCAN4 ZMYM2 ZMYM3 ZMYM4 ZMYND8 ZNF106 ZNF174 ZNF2 ZNF217 ZNF22 ZNF275 ZNF3 ZNF316 ZNF318 ZNF32 ZNF320 ZNF324 ZNF326 ZNF335 ZNF382 ZNF395 ZNF397 ZNF407 ZNF408 ZNF428 ZNF441 ZNF460 ZNF512B ZNF513 ZNF521 ZNF551 ZNF574 ZNF580 ZNF592 ZNF597 ZNF609 ZNF638 ZNF639 ZNF644 ZNF652 ZNF668 ZNF687 ZNF692 ZNF711 ZNF740 ZNF768 ZNF777 ZNF805 ZNF84 ZNHIT6 ZNRF1 ZNRF2 ZRANB2 ZRANB3 ZRSR2 ZSCAN25 ZSCAN29 ZXDC ZZEF1 ZZZ3

Column: pone.0199349.s004.xlsx-Known_kinases-Gene_name
Caption: overview of all phosphorylation sites with known kinase and kinase predictions is given in **S2 Table**  Overview of known kinase-substrate interactions and kinase prediction results.(XLSX)  Click here for additional data file
Genes (299): ABCF1 ACACA ADD1 ADD3 AKT1S1 ARHGEF6 ARID4A ATF2 ATM ATRIP BACC1 BAD BAIAP2 BCLAF1 BRCA1 BUB1 BUB1B C9orf40 CAD CANX CARHSP1 CBX5 CCDC6 CCDC88A CCM2 CCNL2 CD44 CD5 CDC20 CDC25C CDC6 CDCA5 CDCA8 CDK1 CDK12 CDK13 CDK2 CDK7 CDKN1B CFL1 CHEK1 CHEK2 CIC CLASP2 CLK3 CLSPN CSNK1E CUX1 CWC25 DBN1 DBNL DCK DDA1 DDX24 DDX3X DDX52 DMAP1 DNM1L DNMT1 DPYSL2 DSTN DTL ECT2 EEF1D EIF2S2 EIF3J EIF4EBP1 EIF4G1 EIF4G3 EML3 EMSY ERF ETV6 EZH2 FLNA FOXO3 FYN GFPT1 GOLGA4 GPS1 GPSM2 GRK2 GTF2F1 GTF2I GYS1 H1-2 H1-4 H1-5 HDAC4 HDAC7 HIRA HMGA1 HMGN1 HNRNPD HNRNPH1 HNRNPK HNRNPM HSF1 HSP90AB1 HTT ILF3 ILRUN ISCU JUN KAT7 KDM2A KHSRP KIF11 KIF13B KIF22 KIF2C KIFC1 KLC1 KLC2 KLF3 KNL1 KSR1 LARP1 LATS1 LCK LCP1 LIG1 LIG3 LIN9 LIPE LMNB1 LMNB2 LMO7 LMTK2 LRCH3 LRWD1 LSP1 MAF1 MAP4 MAPK14 MAPK6 MARCKS MARK2 MATR3 MBD3 MCM2 MCRIP1 MDM2 MDM4 MED1 MEF2A MEF2D MELK METTL1 MKI67 MRE11 MSN MTA1 MYB MYH10 MYH9 NAGK NBN NCOA1 NCOA2 NCOA3 NDRG1 NDRG2 NEDD4L NF2 NHERF1 NME1 NME2 NOLC1 NSFL1C NUCKS1 NUCLEOLIN NUFIP2 NUMA1 NUP107 NUP133 NUP153 NUP98 ORC1 ORC2 ORC6 OSBPL11 PABIR1 PAICS PAK1 PARD3 PARN PATL1 PDCD4 PDCD5 PDE3B PDHA1 PDS5B PEA15 PEBP1 PFKFB2 PHF8 PIKFYVE PKM PLCG1 PML POLR1G POLR2A PPP1R12A PPP1R35 PPP2R5D PRC1 PRKAR1A PRKCD PRKD2 PTPN1 PTS PYCR2 RAB11FIP2 RABEP1 RAF1 RALY RANBP2 RANBP3 RAP1GAP RB1 RBBP8 RBL1 RBL2 RBM14 RCC1 RCSD1 RFC1 RPL12 RPS3 RPS6 RPTOR SCML2 SENP2 SETDB1 SF3B1 SFPQ SIRT1 SIRT6 SLAIN2 SLBP SLTM SNAPIN SNRNP70 SNW1 SOS1 SPN SQSTM1 SRRM1 SRRM2 SRSF11 SRSF9 SSB SSH1 STIM1 STK39 STK4 STMN1 SUDS3 SUN2 SUPT5H SUPT6H SUZ12 TBC1D1 TBC1D4 TCF3 TCOF1 TERF2IP TFDP1 THRAP3 TIAM1 TICRR TK1 TMPO TOP1 TOP2A TOR1AIP1 TP53 TP53BP1 TPD52 TPX2 TRIM28 TRPM7 TSC2 TSLIG2 U2AF2 UBE2O UIMC1 USF2 USP1 VCPIP1 VIM WDR77 WNK1 XRCC6 ZC3H11A ZC3HC1 ZMYM2 ZMYM3

Column: pone.0199349.s004.xlsx-Known_kinases-Kinase
Genes (85): ARAF ATM ATR AURKB BRAF BUB1 CAMK1G CAMK2A CAMK2B CAMK4 CDC7 CDK1 CDK16 CDK2 CDK3 CDK4 CDK5 CDK6 CDK7 CDK9 CHUK CLK1 CLK2 CSNK2A1 DAPK3 DYRK1A DYRK2 DYRK3 EIF2AK2 ERBB2 GRK2 GSK3B GTF2F1 HIPK2 LIMK1 LIMK2 LRRK2 MAP2K3 MAP2K4 MAP2K6 MAP3K10 MAP3K5 MAP3K6 MAP4K4 MAPK1 MAPK11 MAPK15 MAPK3 MAPK8 MAPK9 MAPKAPK2 MARK2 MARK3 MELK NME1 PAK1 PAK2 PDK1 PDK2 PLK1 PLK3 PRKACA PRKCA PRKCB PRKCD PRKCE PRKCI PRKD1 PRKD2 PRKDC PRKG1 PRKG2 RAF1 ROCK1 RPS6KA3 SGK1 STK10 STK11 STK25 TESK1 TTK UHMK1 VRK1 WNK1 WNK2

Column: pone.0199349.s004.xlsx-iGPS-Gene_name
Genes (877): AAK1 ABCB4 ABCC1 ABCC4 ABI2 ABRAXAS1 ACACA ACIN1 ACLY ACTG1 ACTR8 ADA ADAR ADD1 ADD3 ADRM1 AFDN AFF3 AFF4 AGAP2 AHCTF1 AHDC1 AIFM1 AJUBA AKAP11 AKAP13 AKT1S1 AKT2 AKTIP ALAD ALMS1 ANAPC5 ANKLE2 ANKRD17 ANKRD26 ANKRD27 ANLN AP1AR APBB1IP APPL1 ARAF ARHGAP1 ARHGAP11A ARHGAP15 ARHGAP25 ARHGAP29 ARHGAP30 ARHGAP32 ARHGEF17 ARHGEF2 ARHGEF6 ARHGEF7 ARID1A ARID1B ARID4A ARID4B ASH2L ATF2 ATF7 ATM ATN1 ATP13A1 ATP2A3 ATRIP ATRX ATXN2 AURKB BABAM1 BABAM2 BAD BAG6 BAIAP2 BARD1 BAZ1A BAZ1B BCKDHA BCL11A BCL11B BCL9 BCLAF1 BDP1 BICD1 BICRA BID BIN2 BNIP2 BNIP3L BRAF BRAP BRCA1 BRD2 BRD3 BRD4 BRIP1 BRSK1 BTF3 BUB1 BUB1B BYSL CAD CAMKK1 CAMKK2 CANX CARD11 CARHSP1 CASP2 CASP8AP2 CBFA2T2 CBX5 CBX8 CCDC88A CCDC88B CCDC88C CCM2 CCNE2 CCNK CCNL1 CCNL2 CCP110 CCT5 CD2AP CDC20 CDC23 CDC25C CDC42BPA CDC6 CDCA3 CDCA8 CDK1 CDK10 CDK11B CDK12 CDK13 CDK17 CDK2 CDK5 CDK5RAP2 CDK7 CDKL5 CDKN1B CENPA CENPC CENPF CENPI CENPT CENPU CEP135 CEP152 CEP170 CEP250 CEP43 CERT1 CETN2 CFL1 CGN CHAF1A CHAF1B CHD1 CHD3 CHD4 CHD7 CHEK1 CIAPIN1 CIC CIT CIZ1 CLASP1 CLASRP CLIP1 CLIP2 CLK2 CLN3 CLSPN CLTC CNOT2 CNTLN COIL COPA CPAP CRAMP1 CREB1 CRTC2 CSNK1E CSPP1 CTPS1 CTR9 CUL4A CUL4B CUX1 CWC22 DAXX DBN1 DBNL DCAF1 DCP1A DDB2 DDHD1 DDX20 DDX21 DDX24 DDX3X DDX41 DDX5 DDX52 DEAF1 DEF6 DENR DFFA DGCR8 DGKD DHX38 DHX9 DICER1 DIDO1 DKC1 DLGAP5 DMAP1 DNAJB6 DNM1L DNMT1 DOCK2 DOCK7 DOT1L DPYSL2 DROSHA DSN1 DSTN DTL DUS2 DUSP28 DUSP9 DYNC1H1 E2F2 E2F3 E2F4 E2F7 E2F8 ECT2 EEA1 EEF1D EEF2 EGLN1 EHBP1 EI24 EIF2B4 EIF2S1 EIF3A EIF3B EIF4A3 EIF4B EIF4EBP1 EIF4ENIF1 EIF4G1 EIF4G2 EIF4G3 ELF4 ELK1 ELK3 EP400 EPB41 EPB41L1 EPN1 EPS15 ERCC5 ERCC6 ERCC6L ERF ESCO2 ESS2 ETV3 ETV6 EVL EXOSC10 EZH2 FAF1 FANCB FANCD2 FANCI FASN FHOD1 FIP1L1 FKBP1A FKBP5 FLCN FLI1 FLNA FLNB FOXK2 FOXO3 FRMD6 FTO FUBP3 FYB1 FYN GAB2 GAPDH GART GBF1 GFI1 GGA3 GIGYF1 GMIP GMPS GNG2 GOLGA4 GPRIN1 GPSM2 GRAP2 GRB10 GRK2 GTF2E2 GTF2I GTF3C3 GTSE1 GYS1 H1-2 H1-3 H1-4 H1-5 H3-4 HCFC1 HCLS1 HDAC4 HDAC7 HDGF HERC1 HEXIM2 HIPK1 HIRA HMG20A HMGCR HMGN1 HMGXB4 HNRNPD HNRNPH1 HNRNPU HNRNPUL2 HP1BP3 HSF1 HSP90AA1 HSP90AB1 HSPH1 HTATSF1 HTT IFNAR1 IFT54 IKBKB IKZF1 INCENP INPP5D INTS12 INTS7 IQGAP1 IQGAP2 IRS1 ITPKB ITPR1 ITPR3 IWS1 JPH1 JUN KANSL1 KAT6A KAT7 KCTD3 KDM3A KDM4A KHDRBS1 KHSRP KIDINS220 KIF11 KIF13B KIF22 KIF2C KIF4A KIFC1 KIZ KLF10 KLF13 KMT2A KNL1 KPNA2 KRR1 KSR1 KTN1 LATS1 LCK LCOR LCP1 LCP2 LDHB LEO1 LIG1 LIG3 LIN9 LIPE LMNB1 LMNB2 LMO7 LMTK2 LSM11 LSP1 LZTS1 MACROH2A1 MADD MAFG MAP1A MAP1S MAP2K2 MAP2K6 MAP3K1 MAP3K2 MAP3K20 MAP3K7 MAP4 MAP4K1 MAP4K2 MAP4K4 MAP9 MAPK14 MAPK6 MARCKS MARCKSL1 MARK2 MARK3 MAST2 MATR3 MAVS MBD1 MBD4 MBNL1 MCM10 MCM2 MCM4 MCM6 MCPH1 MCRS1 MDC1 MDH1 MDM2 MDM4 MECP2 MED1 MED14 MED15 MED18 MED19 MED24 MED26 MEF2A MEF2D MEPCE METTL1 MFHAS1 MKI67 MKNK1 MLLT1 MLLT6 MOB1A MRE11 MSH6 MSN MTA1 MTA2 MTA3 MTOR MVD MYB MYBL2 MYC MYCBP2 MYG1 MYH9 MYO18A MYO9A MYO9B MYSM1 NAA10 NAB2 NAP1L4 NBN NCK1 NCK2 NCKIPSD NCOA1 NCOA2 NCOA3 NCOR2 NDC1 NDE1 NDRG2 NEDD1 NEDD4L NEK1 NELFE NEO1 NEURL4 NF1 NF2 NFATC1 NFATC2 NFIL3 NFYA NGDN NHERF1 NIN NKAP NKD2 NME2 NOLC1 NOM1 NOP53 NOP56 NPAT NPM1 NR2C2 NSD2 NSFL1C NUCKS1 NUCLEOLIN NUDC NUF2 NUFIP2 NUMA1 NUP107 NUP133 NUP153 NUP155 NUP188 NUP210 NUP214 NUP88 NUP98 OFD1 OGFR ORC1 ORC2 ORC6 OXSR1 PA2G4 PAK1 PAK2 PAK4 PALB2 PARD3 PARN PBRM1 PCF11 PCM1 PCNT PCYT1A PDAP1 PDCD4 PDCD5 PDE3B PDE7A PDHA1 PDLIM2 PDLIM5 PDS5B PDZD8 PEA15 PEBP1 PEPD PER1 PER2 PEX5L PFKFB2 PFKP PGRMC1 PGRMC2 PHF12 PI4KA PI4KB PIAS1 PIK3C2A PIKFYVE PKM PKMYT1 PKN1 PKN2 PLCB2 PLEKHG2 PLEKHO1 PML PNN POLA1 POLA2 POLDIP3 POLR2A POLR2B POLR2C POU2F1 POU3F2 PPFIA1 PPFIA3 PPFIBP1 PPIG PPP1R18 PPP1R7 PPP2R5D PPP2R5E PPP3CB PRC1 PRDM2 PRKAA2 PRKAR1A PRKCA PRKCB PRKCQ PRKD2 PRKD3 PRP4K PRR5 PRRC2C PSIP1 PSMA5 PSMA6 PSMG1 PSTPIP1 PTBP1 PTPN1 PTPN2 PTPN22 PTS PTTG1 PUM2 PYGM RAB11FIP2 RABEP1 RACK1 RAD18 RAD51AP1 RAF1 RALBP1 RALGAPA1 RANBP2 RANBP3 RAP1GAP RAPGEF1 RB1 RBBP6 RBBP8 RBL1 RBL2 RBM10 RBM14 RBM15 RBM22 RBM23 RBM39 RBM4B RBM5 RBMX RBMX2 RBX1 RCC1 RCSD1 RECQL5 RFC1 RFX5 RIC8A RICTOR RIOK1 RNF31 RPA2 RPL30 RPS3A RPS6KA3 RPS6KA4 RPS6KB1 RPTOR RRAS2 RRBP1 RRP15 RRP1B RSBN1 RSF1 RTEL1 RUNX1 SAAL1 SAFB SASH3 SATB1 SCAF1 SCAF11 SCAMP3 SCML2 SCRIB SELPLG SEMA4B SEPTIN7 SETD2 SETDB1 SETX SF3B1 SGO1 SGO2 SGPP1 SGTA SH2D3C SH3KBP1 SHKBP1 SIK3 SIN3A SIPA1L1 SIRT1 SIRT6 SKI SKP1 SKP2 SLA SLBP SLC20A1 SLC29A1 SLC38A1 SLC4A4 SLTM SLX4 SMAD2 SMARCA5 SMARCAD1 SMC1A SMC4 SMG1 SMTN SNAP23 SNAPIN SNIP1 SNRNP70 SNX2 SOS1 SOX5 SP1 SP100 SPAG9 SPICE1 SPN SPTAN1 SPTBN1 SQSTM1 SRF SRFBP1 SRGAP3 SRRM1 SRRM2 SRRT SRSF1 SRSF10 SRSF2 SRSF6 SRSF9 SSH1 STIM1 STK10 STK39 STMN1 STRIP1 STUB1 STX12 SUB1 SUDS3 SUFU SUMO1 SUPT5H SUPT6H SUPV3L1 SUV39H1 SUZ12 SYMPK SYNE2 SYNRG TACC3 TAF12 TAF9 TAGAP TALDO1 TANK TAOK1 TAOK3 TARS1 TBC1D1 TBC1D4 TCEA1 TCF20 TCF3 TCOF1 TERF1 TFAP4 TFDP1 THOC5 THRAP3 TIAM1 TIMELESS TJP2 TK1 TLE3 TLE4 TLK2 TLN2 TMC8 TNFAIP3 TNIK TNIP1 TNK2 TOMM34 TOP1 TOP2A TOP2B TOPBP1 TOPORS TP53 TP53BP1 TP53BP2 TP53I11 TPI1 TPR TPX2 TRIM24 TRIM28 TRIP11 TRIP12 TRUB1 TSC2 TTC3 TUBA1B TUBB4B TUBGCP3 TWF2 U2AF2 UBE2C UBR5 UBTF UFD1 UHRF1 UIMC1 ULK1 UNG USF2 USP19 USP20 USP49 USP6NL USP8 VAPA VAPB VCP VIM VRK3 WAPL WAS WDR62 WDR77 WDTC1 WEE1 WIPF1 WNK1 WRN WRNIP1 XIAP XRCC1 XRCC6 XRN2 YBX1 YTHDC1 YWHAG YY1 ZAP70 ZC3HAV1 ZCCHC8 ZFP36L2 ZFR ZKSCAN1 ZMYM2 ZNF2 ZNF217 ZNF395
